Paper: PMC6853299
Gene lists read by software from the paper's tables and supplementary files (Rummagene). Names were converted to human gene symbols, whatever the organism studied; row order is not kept.

Column: pbio.3000476.s012.xlsx-Fig_5B-Upstream_Regulator
Caption: **S4 Data**  Underlying data for Fig 5A, 5B, 5E and 5F and S7 Fig.(XLSX)  Click here for additional data file
Genes (101): ATN1, NR3C1, MYT1L, POU3F1, NOTCH3, RIMS1, CCK, GBA1, GCK, ARSA, LRRK2, ERN1, ATXN3, AHI1, CERS2, PNKD, ATG12, MYOC, MKNK1, SLC30A3, ESR2, CREBBP, XPC, NLGN2, APP, MAP2, MYC, DISC1, SH3GL1, GPX4, E2F5, PPARGC1B, HDAC4, ACTB, SH2B1, OPHN1, MAPT, NPBWR1, PRMT1, PRKCI, ERMN, MTOR, FBXO2, PPP1R1B, SIRT1, ACVR1C, ERCC6, ADRB3, RORA, CTTNBP2, PFN1, HTT, SNCA, LIPE, HCRT, PTGS2, SYP, DLG3, GLI1, CAV1, LAMC1, FYN, GAL3ST1, ADAM10, ZFP57, PTN, CEACAM1, ZSCAN21, TAMALIN, FGF2, SKIL, NGF, EED, SOX4, IGF2, POU1F1, GAST, LEPR, CREB1, IL18, PLCB1, EDN3, ADCYAP1, POLG, PTF1A, GJB6, HOMER2, DTNBP1, PSEN1, CHUK, NPPA, HSD17B10, BDNF, MECP2, SRF, IL15RA, JUN, ADRA1B, NPY2R, SLC9A6, EGR2

Column: pbio.3000476.s012.xlsx-S7_Fig-Gene
Caption: **S4 Data**  Underlying data for Fig 5A, 5B, 5E and 5F and S7 Fig.(XLSX)  Click here for additional data file
Genes (274): COCH, GAPDH, DISC1, PDIA4, ARC, MDH1, ZFAND5, SLC13A3, ATP1B3, PRKCG, GABRA2, SRSF2, ABCF3, DCTN3, ATP6V1E1, KCNAB2, LMO2, ACTB, APOE, CDKN1B, TPM3, GRIA4, YWHAE, GRIN2A, GRM1, MKNK1, NSMAF, TRIM9, PNKD, LDLRAP1, GTF2H1, ATP1A1, GAD2, POLE4, UBE3A, TRPS1, TFRC, EIF2AK3, EFNB2, EPHA4, AP2M1, KLHL2, WDR17, YWHAG, HMGCS1, NPY, NGLY1, MAPT, EPHB2, DGKB, ANXA2, SEMA7A, COPS5, TRAF3, MDH2, IGFBP2, ABCF2, CDH2, POU5F1, SLC16A2, NTS, DGKK, SPRED1, GSX2, AVP, DRD2, PCDH8, SH3GL2, KCNA1, PIP4P2, SYNCRIP, GLRB, MAX, COL1A2, KCNA2, GRIN1, GAST, SHC3, CNR1, SLCO1C1, HOMER1, PITPNM3, CGA, CREB1, TNFAIP8, PSEN1, SYNE1, YWHAZ, STMN1, SYN2, KIF5B, GDA, PDXK, GDF15, BDNF, KCNG1, NAMPT, RBFOX1, RAB3C, STAC2, STRN, NEUROD6, SLC2A3, POU3F1, RARA, MTHFR, MAPK10, HSPB1, LMO7, CRYM, HDAC4, ATP1A2, GABRG3, UNC13B, SLC2A12, CLDN1, PRKACB, HNRNPAB, LHB, AR, THY1, SLC7A5, NEFH, SYNDIG1L, SP3, CAMKK2, GNA11, CARTPT, SFRP2, COPB2, MCTP1, EIF2AK2, TBL1XR1, ATP5PF, DCTN1, ARHGEF7, MAPK8, YWHAB, PURA, CTNNB1, SCUBE1, CAMTA1, GNAQ, EED, RANBP3L, EEA1, GK5, ZFYVE27, GRIN2B, PHB1, COX7A2, PDE2A, DLG3, DNM1, SELENOP, NPY2R, CRMP1, SQSTM1, SP1, PPP1R15A, SLC7A3, SLC7A1, KMT2D, SYN1, SAP130, CELF4, RIMS1, NSG1, MAPK8IP3, ADCYAP1, PAX6, HPCA, EGR1, UCHL1, GIT1, FAIM2, RICTOR, SLC17A7, RAD21, MYCN, FTL, SRD5A2, LIN7A, CDC42, FARP1, PTBP1, CASP8, ACTG1, PRKAR2B, PCDH17, C1QL3, CYP46A1, FBXO2, MAP1LC3A, HACD3, DLG5, ESR1, SNAP25, APP, ANXA7, EIF2B2, PFN1, CCL20, ARL6IP5, CNP, PRKCZ, NF1, ATN1, MAPKAP1, MRPL48, PTPN5, KISS1, PVALB, RGS3, LEF1, CLDN11, TP53BP2, CAMK2B, GNRHR, CASP3, PKM, NME2, CLSTN2, MTOR, COL14A1, MAP1LC3B, MBP, HTT, FOLR1, NTF3, ATXN1, RUVBL1, PXN, TBC1D1, BECN1, SNCA, NRF1, IFNG, SKI, VAMP1, ST6GAL1, HPRT1, PTPRR, IGF2, NUCLEOLIN, ATP1B1, TENM2, S100A9, ZNF830, CCNI, MERTK, CHRM3, CREB3L1, GPR39, BCL2L11, SST, VAMP2, EPB41L2, PDGFA, MARCKSL1, RCOR1, FSHB, RIMS2, CASK, CDH11, LGMN, SEZ6L, NRXN1, NTRK2, DTNBP1, EP300, PDP1, STX12, SLC2A13

Column: pbio.3000476.s011.xlsx-Fig_4A-HVC_612_gene_expression_ratio_in_ZF_and_OF; pbio.3000476.s011.xlsx-Fig_4C-HVC
Caption: **S3 Data**  Underlying data for Fig 4A–4D and S4–S6 Figs.(XLSX)  Click here for additional data file
Genes (475): RNF10, MTPN, B4GALT6, LACC1, TSPAN3, CDADC1, IFIH1, PHYHIPL, RAD51AP1, ANKRD46, GTPBP10, NECAP1, TPM3, MAPK8IP3, FGFR2, USP35, CADPS2, CACNA1E, COL4A1, NDUFAF2, PTPRN2, RAPGEF5, HNRNPA2B1, HMGN3, TMEM67, ZNF385B, RPP38, ASS1, MCTS1, CHD9, SLC9D1, MALSU1, RAB3GAP2, SUSD6, PPP1R12B, EAPP, DBNDD2, STK11IP, CDKN1B, ABCF2, SNRNP40, ACBD7, UMAD1, CPPED1, CABP1, TP53INP1, TBCE, VDAC2, NINJ2, DCLRE1A, ADSL, GABARAPL2, CFAP97, PTPN12, BRS3, ATP6V1H, SDHAF3, MMS19, ATF6, CELF2, ULK1, YPEL2, JCAD, C2CD5, SESTD1, CDK5RAP1, BOK, UBR2, SSBP3, COPS4, PTPA, CCT4, PLPP1, LCLAT1, ASNS, EIF6, VPS26A, TMEM267, ST8SIA6, FGF14, FAM13A, MFN1, RTCB, USE1, TMEM183A, CDKAL1, TDRP, VTI1A, DENND5B, SFI1, RALGAPA1, DPYSL2, NCOA4, RIPOR2, GRIA2, WDR73, IGFBP2, UBLCP1, TTC8, KBTBD11, SPECC1L, RPS27L, ZFAND6, BARX2, ICMT, PIK3R1, TRAK1, NAIF1, MOCS2, AZIN1, CLPTM1L, KCNC2, PLPBP, HPRT1, BCCIP, MAT2B, ATP6V0A2, NCEH1, PPP1R2, ENTPD6, GRIA4, ARHGDIA, PPP3R1, EIF4H, TSEN15, MAPKAP1, GPBP1, DUSP7, MRPL35, DDX41, RCAN2, UQCRC2, RAP1A, CNP, HNRNPK, GABBR2, MRPS18A, RABL3, SNX30, MRPS33, SMC5, TXN, PEX26, FNIP2, ARL4C, GPAT4, KCNK9, PPP2R2D, CCDC134, RIMKLB, BCKDHB, CDC42BPA, ABLIM1, SLX9, CAAP1, CUTC, EPDR1, MON2, ARHGAP17, ACSL4, GRSF1, VLDLR, PAQR9, MKRN2, SELENOP, NAV1, TGFBR2, TRERF1, UHRF2, VPS41, GPR37L1, MTRR, UCHL5, CRHBP, SARM1, WDR17, SF3B6, C18orf21, PSMA4, ACOT7, MED6, CCDC92, ABCB10, LRRC4C, LY86, TECPR1, PRKAR2B, CDC42SE2, GNS, RCN2, SERGEF, DLGAP4, UBAP2, MED10, PPP2R3B, NUDCD1, CDH9, ADCY8, COA7, VPS54, TXNDC12, PPFIBP1, CCNDBP1, NOL11, NR2F1, TRARG1, SLC9A6, PAFAH1B1, UBE4B, UBE2V1, WDR12, H1-0, FGF12, ALDH7A1, KLHDC3, SGMS1, IRS2, PIGF, PCGF3, KICS2, RPL36, GNAQ, BPNT2, AFG3L2, SUDS3, LARP7, POLE4, AFAP1, TMEM222, TRAPPC13, CUL2, SLC13A3, FKBP5, MED14, CTSD, TCP11L1, TCEA2, PRKAA1, CDKL2, RNF223, UBE2H, TMEM35B, ATP6V1E1, AHSA1, TMEM234, COG5, TEX2, KAT2B, ST8SIA4, IDH1, SMPDL3A, SFT2D2, LRFN5, FAM20B, CDA, VPS39, PSMD8, MAPK6, WDR70, ARHGEF3, UTS2B, RWDD1, GNG10, IGFBP7, PMM2, ATP5MC3, OBI1, YRDC, PCYT1A, HDAC4, TIMMDC1, FABP7, YPEL1, OGFRL1, PSMC3, MERTK, UGDH, PCDH17, FAIM2, SEMA5A, FGD3, STX8, ASH1L, ECPAS, CCNI, GMDS, HIBCH, IQSEC1, CA7, SLC25A24, TNKS2, CCDC28A, CPOX, TIMM17A, SLAMF1, PLD1, LUC7L3, SLITRK5, HACL1, SMG7, LMBR1, ZBTB18, TNK2, PALLD, LIPA, SLC60A2, ALKBH1, MACIR, MAP2K5, RNF214, RAI14, MTMR7, ZNF385D, KIFAP3, NAV3, KYAT1, PRDX1, SCAMP5, KCTD5, SYBU, SLC25A16, VPS35L, WDR7, C11orf87, DTNBP1, TBL1XR1, ILRUN, RGS7BP, SH3GLB1, POFUT1, ELP4, SCG3, LMNB2, ANO10, SLC4A10, USP46, NDUFA6, GNPDA1, PANX2, SLC32A1, DPP6, PFN2, USP34, ITGB5, LRRC1, ATP8A1, IQSEC3, E4F1, SKI, SETD9, IL18, TOLLIP, SNRPA1, ADAM9, EXOSC2, CENATAC, ALDH1A2, ATP6V0D1, CHFR, NSRP1, SCAMP1, REEP3, DOP1B, PRELID3B, MFSD8, ZNF814, MICU1, MSRA, GPHN, CTNNA2, SPTAN1, CHRNB2, CYP46A1, ATF1, NIM1K, UTP15, UBE2G1, ING5, STARD4, ENKUR, DIABLO, VAMP1, PTPDC1, CMTM3, C11orf96, ADAM23, THY1, GNG4, CMC2, GOLGA7, PGD, NAXE, POLK, NAPG, RPS6, PDE4B, ERGIC3, RASGEF1B, VDAC1, GAS6, ABHD17B, MRPS6, SEC11C, RABL6, KDM1B, FDX1, EFCAB10, E2F6, KLHL22, PLXDC2, BCL2L1, MYH10, DGAT2, CACTIN, CD82, PIP4P2, LEPROTL1, CTTNBP2NL, DHCR24, KIF1B, PLA2G3, BBS12, GGACT, FAAH, ZMAT5, FAM234B, DOCK9, EIF4E, C5orf63, MYRIP, RANBP3, HNRNPDL, NLK, TGFBR1, CDH10, PDK1, THOC7, AIG1, PFKP, CDC42, RNPS1, CAP2, ATP6AP1, FAP, PPME1, OSTC, BTF3, SMPD4, SBDS, CDC123, NADK2, PTPRN, HMOX1, DPAGT1, MAN2A2, ST8SIA5, ATP2B1, NKAIN4, SUCLA2, FAM168B, SLITRK4, SNX13, KIAA1143, SV2C, MAP1LC3A, ARL8B, DBX2, NTRK2, NPDC1, CFAP410, EPB41L3, CRIPT, CASP8, CENPP, THBS4

Column: pbio.3000476.s011.xlsx-Fig_4A-RA_812_genes_expression_ratio_in_ZF_and_OF
Caption: **S3 Data**  Underlying data for Fig 4A–4D and S4–S6 Figs.(XLSX)  Click here for additional data file
Genes (634): GRINA, RAPGEF5, PPP2R3B, ABLIM1, TBL1XR1, CCT2, CASP9, SLC2A13, SNCA, ANKRD46, SMAP2, MANEAL, UQCRC2, RAB3C, ZBTB18, LMO2, FBXW4, CHD2, NRXN1, CISD1, PCF11, AP3M2, KIAA1143, WDR36, ST8SIA5, RWDD3, SCAMP5, SLC35B3, ZNF598, GMPS, ANXA2, THBS2, ITIH2, TTYH3, RALYL, CACNB2, RBM12, INPP5A, CHSY1, ASTN1, SHC3, ADSL, GNS, PLEKHD1, PRKAR2B, WDR86, MPLKIP, CSRNP3, BECN1, ARL6IP5, NADK2, NICOL1, MEI4, GLRA2, SCPEP1, SLC30A5, SYNE1, GBE1, LIPA, FAM181B, TENM2, RUVBL1, PDP1, GULP1, TNFAIP8, SLITRK5, SLC2A12, AIF1L, FSTL5, NTRK2, DPY19L4, LYPD1, MMD, COX7C, TMSB4X, WDCP, MMP24, RGP1, VPS25, MCMBP, POLK, TBC1D1, APP, ARL6, SLC9A7, DYNC1I1, CCN2, TFAM, MDH2, CCNI, MZT1, USP46, KCNG1, TMX4, FGF10, TPBG, UBE3A, CNBP, QPCT, IL18, DBNDD2, CDA, CERS5, WDR17, ADCYAP1, ARL3, FUBP1, DGKZ, CDC42BPA, COMMD2, CD74, UHRF2, PALLD, COL1A2, ENAH, STAU2, GMFB, SLC20A2, EIF4EBP1, DPH7, ARHGAP17, GNA11, RIMS2, MCUB, COPS5, PPIF, RCOR1, VDAC2, GRIN2A, B4GALT2, PACRGL, SAR1B, COX7A2, SLC9A2, LRCH1, MACO1, CLSTN2, GDA, RFK, GTF2H5, BAG3, NAA35, PARP1, MCTP1, DELE1, NDNF, LCP1, ATP1B1, WSCD1, CCNH, BOK, SPAST, SLC38A4, CD2AP, FARP1, AOX1, ECPAS, C8G, TRIM9, MAPK8IP3, USP3, RAB3IL1, NCBP1, CSGALNACT2, GRB2, HTR1D, TIPE3, HMGCS1, PDGFA, RNF182, HSF2, FAM174B, PLPBP, MED6, DDX20, RASA3, FASTK, CUL5, CAAP1, SRD5A2, DCTN3, NEUROD6, SLITRK4, DMAP1, PGBD5, IGFBP7, GRM1, CELF4, TBCA, ACD, XRN2, SERINC1, ELOVL4, VPS39, APLP2, CHMP5, JAG2, COMTD1, MALSU1, APPL1, PITPNM3, NPDC1, LRP6, FGFR2, RBBP5, RNF223, RBFOX1, CLDN12, TFRC, UCHL1, GABRA4, TRIM8, KLHL20, SKI, NEFL, STAU1, MAP4K3, ANLN, EMC2, MICU1, ARNT2, KLHL2, NDUFA6, ESRRG, RAF1, HACD3, SFI1, UBE2H, CAPZB, ETNK1, ARFGAP3, BEND3, DLGAP4, EPHB2, TXN, COPB2, SRP68, NSA2, TMX1, PCDH8, WAC, PPFIA4, CDKL2, PGM5, POLE4, DLG5, SHOC2, ZNF385D, UBE2D1, GMDS, EIF2AK3, ABHD17B, ADAMTSL3, LIN7A, ADPRS, ZW10, CD164, FAM89A, PSMD1, SLC6A11, CNOT6, TMEM178A, ATP5MC3, COA7, CDKN2C, MRPL35, CAMTA1, GAPDH, FNIP2, KLHL14, CAMKK2, MFAP3L, FGF14, RAD51AP1, ADCYAP1R1, NCEH1, B4GALT6, MCTS1, TMEM167A, C11orf96, TSLIG1, IDH1, RAB7A, ASH2L, FAM20B, NME2, DHX40, GOLGB1, CASR, SAP130, NID1, DOP1B, PDXK, CTSD, NIM1K, ACADSB, RIMBP2, PPFIA1, COL14A1, UBE2Q2, MTRF1L, NINJ2, PCGF6, HPRT1, ASS1, CLCN3, GPR37L1, SMC5, SYNCRIP, ACAD11, SAV1, HACD2, ALDH7A1, MIF4GD, ENKUR, SLC30A6, NSMAF, COX19, YWHAH, VAMP1, SFRP2, ATP6V0E2, PMM2, CNP, MRPS34, TBC1D2B, KIF1B, CENPP, PPP2R2B, RHOB, ANXA7, ZNF830, ARFGEF2, CMTM3, PRDX1, TLCD2, USP10, LIAS, RANBP3, KLHL22, AP2B1, RPA1, DGKI, GLDC, PHLPP2, LARP1, ABCG4, ANKRA2, ADGRB3, GNAQ, CDH11, C11orf87, IRF2BP2, BASP1, PFN2, CNN3, MIER3, MEMO1, GABRG3, SLC4A3, UBE2G1, IDNK, SELENOP, SLC13A3, NAV3, CAMK1D, NONO, UNC79, UNC13B, PCCA, CREB3L1, CNEP1R1, PRKAA1, TMEM64, METTL26, CDH8, DMXL1, RWDD1, SLC16A6, MERTK, ILKAP, PDGFRA, DNAJB12, SCN1A, ATP6V1E1, ACOT7, UBE2Q1, SEZ6L, CCDC28A, MYH10, CDADC1, COMMD10, RAP1A, HNRNPDL, TP53BP2, EPG5, DTYMK, PEX14, ELMOD1, CORO1C, STX17, CCNK, MAPKAP1, PHPT1, YRDC, THAP4, ACP2, AKAP11, CLDN11, IRF2BPL, ARHGEF7, RAB27A, NTS, BCKDHB, RIT1, JARID2, GLUL, THY1, INIP, CCNDBP1, PTTG1IP, GLRB, DDX59, TLNRD1, GLYR1, ST6GAL1, ATP1B3, FZD4, PTPRD, TOLLIP, DGKB, SERGEF, SCLY, CPSF6, GOLPH3, PPP1R12B, KLHL5, C1QL3, MBP, DAGLB, CRIP2, EEF1A1, LMBRD2, SPATA7, EXOSC2, PGAM5, REEP5, SDCCAG8, PDCD6, HDAC4, SYT17, CHGA, HNRNPAB, MOCS2, CDKN1B, SPRING1, RTN1, DDHD1, TNFRSF19, TGS1, PHB2, DNAL1, TMEM222, CAMK2B, DPYSL2, EEA1, GK5, RAB33B, NUP37, HSPBAP1, PCMT1, ZFAND5, CAP2, SV2C, GPATCH11, RIC3, EPB41L2, SPPL3, MICU3, PIP5K1C, TBCE, MMD2, HEMK2, IFT140, SMIM14, RANBP3L, NAPG, TMEM37, ATP6V1H, CTTNBP2, FBXO28, HDAC3, FBXO2, DOCK4, PDE2A, TMEM234, SLC44A1, NDUFA10, STRN, TTC4, LONP2, POLB, DLG3, RBM39, NPY2R, TATDN3, SPRED1, IGFBP2, SLC18B1, EIF2D, ETV1, KCTD10, TENM1, RGMB, NINJ1, PLXNC1, DOC2B, CERT1, MAP2K5, KIF2A, PHB1, PDIA4, GAS2, BCL2L1, MICOS10, CMAS, E2F6, MAFB, LSAMP, ANKRD9, ANKH, MAP1LC3A, STX12, FCHO2, GRB14, CTTNBP2NL, ACTN1, PTPRR, HTATSF1, SPAG9, SF3B6, RHOBTB3, TXNDC12, PPP1CC, LMO7, SP3, SLC6A13, CD80, SEC31A, EFEMP1, CENPK, DNAJC21, B9D1, SERINC3, RPL30, CRMP1, WLS, PCDH17, EEF1B2, B3GALT6, GRIA2, NUCLEOLIN, POMGNT1, YPEL5, TRAF3, RPF2, AZIN1, UBE2B, GABRA2, SDHAF3, H1-0, NPY, RFC3, TMEM200B, TRPS1, SH3GL2, ABCB10, ABHD3, APCDD1L, GPBP1, SLC25A16, RNF214, GRIA4, PLCL2, KCNK15, CEP95, COX20, LAPTM4A, CRELD1, PPT1, GTF2H1, DGKK, ADK, EFCAB10, TLN1, WDR59, GAD2, NUDT9, STMN1, KBTBD11, ANO5, GART, VASH1, TIMMDC1, UAP1, COCH, GALNT2, EFNB2, SNX24, FAIM2, SYNDIG1L, ERGIC3, HMGCR, ATP6AP1, PRELP, RAD21, PLK2, PDE8B, MRPS7, ADCK2, PEMT, PDIK1L, DGAT2, MAGI3, AP2M1, GNG10, PIP4P2, ADIPOR1, RPP38, C2CD5, EIF2B2, SNX30, GGACT, MAPK10

Column: pbio.3000476.s011.xlsx-Fig_4C-RA
Caption: **S3 Data**  Underlying data for Fig 4A–4D and S4–S6 Figs.(XLSX)  Click here for additional data file
Genes (635): GAPDH, GTF2H5, ST6GAL1, SLC30A5, PDXK, KIAA1143, JAG2, ILKAP, FBXW4, THAP4, MICOS10, SCN1A, GMPS, SDCCAG8, ATP6V1E1, SLC13A3, RALYL, DGKI, EFCAB10, TRIM9, SLC2A12, MIER3, WAC, SLITRK5, NPY2R, GLDC, DOCK4, SRD5A2, PGBD5, ENAH, PACRGL, NUDT9, CLDN12, CMTM3, SLC16A6, BOK, FGF10, DLG5, PMM2, HACD3, ABCB10, RGP1, CTTNBP2NL, STX12, DMAP1, REEP5, RIMS2, TMX4, CLSTN2, UBE3A, SRP68, PDGFA, LONP2, GDA, PLEKHD1, SAR1B, GLRB, RNF182, DCTN3, PLCL2, RNF214, DLGAP4, GTF2H1, MCTS1, ARNT2, ADGRB3, CDC42BPA, PPP1CC, AP2M1, SPRING1, EEF1A1, RAPGEF5, CAMTA1, CRIP2, MARCHF1, ARL6IP5, PHB1, TLN1, KCNK15, DAGLB, TATDN3, HTR1D, GALNT2, RFC3, SAP130, GABRA4, LIN7A, EMC2, GAD2, SLC35B3, GABRA2, USP10, HACD2, CAAP1, MOCS2, ADK, ANXA7, HDAC4, TOLLIP, UAP1, MERTK, AIF1L, HTATSF1, C2CD5, MCUB, ELOVL4, TNFRSF19, DPY19L4, VAMP1, RASA3, YPEL5, ATP6AP1, EPG5, CNP, EIF2D, PDE8B, RTN1, RAP1A, ZNF830, EXOSC2, PDGFRA, LCP1, SV2C, CHMP5, CNN3, RPF2, SNX24, ASH2L, CCNDBP1, PLPBP, DELE1, CDKL2, FBXO2, ADIPOR1, RBM39, ZW10, BCKDHB, PPFIA1, THY1, SMC5, FZD4, DDX59, PSMD1, CCN2, SMIM14, UCHL1, NSMAF, PGM5, CHD2, PHPT1, ASTN1, LSAMP, EIF4EBP1, KLHL5, KCTD10, EEF1B2, GABRG3, NEUROD6, KLHL14, SYNE1, RWDD1, CELF4, SYNCRIP, DGKB, ADSL, SNCA, KLHL22, SLC44A1, RFK, MMD, CDKN1B, GLRA2, COPB2, CD2AP, RUVBL1, ABHD17B, TP53BP2, PPIF, FGF14, SAV1, CACNB2, RPA1, ACAD11, SHC3, ACOT7, TENM1, LMO2, PRDX1, IDH1, MAPK8IP3, GPR37L1, SKI, INIP, MDH2, COA7, JARID2, ACTN1, APP, CCNK, COMMD10, PLXNC1, GART, RCOR1, LIAS, KLHL2, RIMBP2, TMEM64, CERT1, QPCT, ARFGAP3, CAMKK2, TGS1, EFNB2, DHX40, DOP1B, ASS1, RHOBTB3, MZT1, SMAP2, PARP1, GNA11, COPS5, VPS39, SFI1, DTYMK, COX7A2, PLK2, E2F6, PTPRD, BASP1, MMP24, HSPBAP1, STRN, SLC20A2, UBE2D1, UNC13B, SLC4A3, NPDC1, SP3, RAB27A, TBC1D2B, CASP9, TPBG, DGAT2, ALDH7A1, DTNBP1, TXNDC12, DLG3, PIP4P2, TRIM8, CCT2, ARL3, GRIA4, CENPK, RAB33B, TMSB4X, TMEM234, AKAP11, CCNI, METTL26, WDCP, EIF2B2, CAMK2B, MAFB, ARHGEF7, NEFL, GMDS, CCDC28A, GOLGB1, HMGCR, C11orf96, RHOB, CMAS, H1-0, TIPE3, FBXO28, ZNF598, GPATCH11, RAB7A, SPAST, SELENOP, EPHB2, C8G, AP2B1, CISD1, COCH, IRF2BP2, ERGIC3, NDNF, PPFIA4, DPYSL2, EEA1, ARHGAP17, RAB3C, RGMB, MACO1, NUCLEOLIN, TBC1D1, GAS2, ZBTB18, GPBP1, GLUL, IGFBP2, MAPKAP1, SERINC1, SHOC2, COMMD2, MED6, IDNK, SYT17, DOC2B, MAP1LC3A, FAM89A, VASH1, UBE2G1, COL14A1, CHGA, SPAG9, FGFR2, PRKAR2B, TBCE, MCTP1, IL18, PTPRR, MTRF1L, LRCH1, GRINA, CSGALNACT2, SLC9A2, CLDN11, PITPNM3, RWDD3, SERINC3, TTYH3, NAV3, PRKAA1, MPLKIP, CD74, MRPS34, CD164, UBE2Q1, IFT140, DNAJC21, LYPD1, STX17, RAF1, GGACT, TBL1XR1, ABCG4, YWHAH, ANKH, COX7C, BEND3, NUP37, ITIH2, PCCA, MBP, CREB3L1, SLC30A6, GBE1, XRN2, NME2, ANKRD9, SFRP2, PCF11, THBS2, CDH11, FCHO2, SPATA7, B4GALT2, LARP1, PCDH17, POLB, CDADC1, PRELP, NADK2, TSLIG1, NDUFA10, WDR59, BAG3, ADCYAP1R1, CAPZB, SH3GL2, MFAP3L, MRPS7, MCMBP, SLC2A13, NRXN1, ANKRD46, PPT1, DGKZ, CERS5, C1QL3, CDKN2C, TENM2, MANEAL, VPS25, NONO, PEMT, GRM1, NSA2, SLC25A16, RIC3, ANLN, WSCD1, TMX1, FAIM2, FNIP2, TXN, PDCD6, ATP1B3, IGFBP7, PIP5K1C, BCL2L1, MYH10, TFAM, CTTNBP2, CAMK1D, HNRNPAB, SLITRK4, ST8SIA5, CTSD, COMTD1, TFRC, ATP1B1, GULP1, USP3, APPL1, RNF223, SCAMP5, ESRRG, TRAF3, COX19, TTC4, UBE2Q2, CUL5, DMXL1, RBFOX1, TMEM167A, CASR, RANBP3, WDR36, STAU1, SYNDIG1L, B4GALT6, CSRNP3, ATP6V0E2, NDUFA6, DNAL1, SLC9A7, FAM174B, NID1, MMD2, TLNRD1, GRIA2, KLHL20, CENPP, PPP2R3B, CEP95, YRDC, RPP38, MIF4GD, ACADSB, MAGI3, NICOL1, UNC79, WDR17, NINJ1, PPP1R12B, GRB14, EIF2AK3, ZFAND5, POMGNT1, B3GALT6, TRPS1, ATP5MC3, CNEP1R1, UBE2H, ADCYAP1, MALSU1, ETV1, C11orf87, SPRED1, DDX20, GNS, IRF2BPL, CORO1C, CDA, SNX30, MRPL35, UQCRC2, AP3M2, HDAC3, APCDD1L, MAP4K3, ANO5, FSTL5, SLC6A13, ABLIM1, AZIN1, KIF2A, FUBP1, CNBP, PDP1, TMEM200B, TIMMDC1, PTTG1IP, RAD21, AOX1, FARP1, CD80, UBE2B, FAM20B, DDHD1, COL1A2, NAPG, STAU2, SEC31A, PDIK1L, KIF1B, PCDH8, SLC38A4, RAB3IL1, FAM181B, POLE4, NIM1K, SCPEP1, PHB2, LMO7, SPPL3, MICU1, MEI4, PGAM5, GOLPH3, TMEM37, TMEM222, PCMT1, ATP6V1H, GMFB, SCLY, MAPK10, KCNG1, PPP2R2B, CPSF6, SEZ6L, LAPTM4A, CLCN3, GLYR1, EFEMP1, NPY, ANXA2, ARL6, UHRF2, PCGF6, INPP5A, WLS, COX20, PEX14, DBNDD2, ECPAS, DYNC1I1, EPB41L2, CRMP1, ELMOD1, CDH8, KBTBD11, SDHAF3, MICU3, WDR86, BECN1, ENKUR, DGKK, ADAMTSL3, SLC18B1, TMEM178A, DNAJB12, ABHD3, RPL30, NCEH1, RBBP5, RIT1, RAD51AP1, GRB2, NAA35, B9D1, MAP2K5, TBCA, TNFAIP8, GK5, POLK, HSF2, PHLPP2, PDIA4, ADCK2, NTRK2, SLC6A11, ETNK1, PFN2, PALLD, NINJ2, ACD, GNG10, VDAC2, ZNF385D, ACP2, CNOT6, USP46, MEMO1, HMGCS1, ARFGEF2, CRELD1, CHSY1, NTS, STMN1, ADPRS, RANBP3L, GRIN2A, CCNH, HNRNPDL, FASTK, SERGEF, LRP6, RBM12, LMBRD2, APLP2, DPH7, NCBP1, ANKRA2, CAP2, TLCD2, HPRT1, SF3B6, LIPA, GNAQ, PDE2A

Column: pbio.3000476.s011.xlsx-S6_Fig_B-Gene_name
Caption: **S3 Data**  Underlying data for Fig 4A–4D and S4–S6 Figs.(XLSX)  Click here for additional data file
Genes (348): NDNF, NMU, LPL, MYO6, UBE2T, GID8, H1-0, MSH4, ANKRD17, ST8SIA1, STX12, PEMT, ATP6AP1, NR4A3, CEP89, RPL4, FMR1, CADPS2, UQCRB, NUDT5, SMYD1, GRIK1, SH3YL1, CRYAB, KLHDC10, PLB1, NFIA, RGMB, CTXN2, TBXT, RGS16, GTPBP8, NUDT16L1, LUC7L, NR2F1, RBP5, ABCC8, MRPS2, AZIN1, CSTB, CLDN19, HOOK3, OLAH, COPE, CXXC1, RPLP0, TATDN3, REV3L, ART1, MAN2A1, MAP2, SLC2A12, FKBP5, KCNH1, TMEM254, ATP5PB, ADGRB1, ANKDD1B, PM20D2, SRD5A2, THSD1, ENTPD5, TBC1D2, PYGB, BCL2L1, CDC42EP3, RNF169, GPS1, GPR12, VPS39, ST8SIA5, EPGN, TAFA2, GPD1, RBFOX2, SELENOP, FGF1, EPHA5, ANKRD55, SNX12, ZFYVE19, DBNDD2, ADAM9, KANK4, DLD, POLK, DEPDC1, CDA, RBBP4, HPRT1, SAP18, CERS4, ALG11, DDX20, SLC25A27, PDK2, PRELP, UQCRC2, PLLP, STON1, SATB2, MGST1, MTHFD2, GAP43, PACC1, GPATCH11, CIB1, CHN2, HDAC4, PRDM10, DYNLT3, GPM6A, SLC7A11, BLOC1S5, ALDH7A1, IFTAP, HNRNPK, IPO11, KRTCAP3, PODXL2, ASTE1, TMEM35A, LYPD1, PRKAA1, SFT2D2, ACADSB, ZNF608, STX8, WDCP, TMED3, MAU2, PDLIM3, PTPRA, CCT5, UNC5A, SLC4A11, UBE2E3, SLC10A1, CCDC146, SHISA3, RPRML, TRH, ANXA4, TMEM64, MLF1, MLH1, DECR1, APLP2, SULT1B1, NCBP3, STRN, CAAP1, COQ3, NAB1, FAM219A, SS18L2, RBM6, E2F6, HMOX1, DGKI, PTPRS, CDKN2C, LIPA, VSIG1, TELO2, RRM2B, PCDH17, SGTA, TMEM35B, SLITRK5, PDIA3, SKIC8, RANBP3L, GPD2, XRCC5, RSPO3, CDH5, CENPK, KLHDC3, TPBG, TSR3, ADARB2, FAM110B, TRAIP, ZCCHC9, TBC1D19, LIPG, TIMM17A, ZPR1, ACVR2A, IQCB1, DLG2, VEGFA, COX4I1, BSG, DUSP19, LACC1, BORCS5, PPIF, GLYCTK, COPS7A, QPCT, PDZRN3, NCSTN, NDUFAF7, RPS27L, CHAC2, LRP4, ATAD1, FAIM2, UTS2B, DOCK4, MAP2K5, PARVB, TDRD7, TMEM200A, CNTFR, CIB2, CHCHD3, RPS5, PLXNC1, MEMO1, NKAIN2, NAT9, ADH5, EPB41L3, CCDC28A, CRISPLD1, GLDN, FAM149A, PES1, L3HYPDH, THY1, FBXL7, ITIH2, MED30, C5orf24, HGS, VILL, CENPV, TSPAN3, EOGT, POLH, RALGPS2, DLGAP4, GNG10, TAL1, TRARG1, NEFM, SYK, DEPDC7, ZNF410, WDR48, CHAC1, RSPH1, TFRC, MRPS26, GRIA4, TUBGCP2, LMO7, JUN, ATP8B2, HES6, METTL8, PADI3, RAB11FIP3, AP1S2, DTYMK, PSMB4, MSL1, PITPNM3, GABRG3, MICU1, CTTNBP2NL, TMEM234, CAP2, FBXO34, HEATR5B, LUZP2, FZD9, MOSPD2, TRIM8, MTRR, FBLN1, KIF5B, CTSD, ASS1, TBL1XR1, MFSD8, FARS2, WSCD1, BCCIP, CACNA1E, CCDC181, SPAG9, ADK, WLS, PARP16, CLK3, QTMAN, PRTFDC1, POFUT3, TMEM9, FAM204A, CSNK1G3, COG2, TLCD2, USP31, SPA17, ARCN1, NEFL, CCNDBP1, DUSP1, CDKN1B, LTBP1, MAFB, IQSEC1, CD82, HNRNPR, TMC7, PHB2, EIF4EBP1, RPUSD3, CLDND1, ELP4, NTAQ1, SLC60A2, NPM3, ADGRG1, SRP68, TIMM9, VAMP1, ZBTB18, CDO1, PTGR1, GFUS, IL4R, GLB1L, FAM3B, SCAMP3, ARMC7, RAB26, ENTREP1, CHGB, DRD3, PRKN, HMGCS1, TMEM200C
